Source: Rummagene, which extracts columns of genes from supplementary tables. Genes are given as human symbols even where the study used another organism, and not in the table's order.

Genes (10): CD9 STRA8 ALPL KIT POU5F1 GFRA1 ZBTB16 RET ADGRA3 PCNA
Column: v1.xml-Table_1-Marker

Paper: PMC2766659
